Paper: PMC9682560
Source: Rummagene, which extracts columns of genes from supplementary tables. Genes are given as human symbols even where the study used another organism, and not in the table's order.

Column: ajc-26-11-818.nxml--Unnamed_0
Caption: The top 50 Upregulated Differentially Expressed Genes and Expression Levels (P < .05)PTPN4ATMINKIZZMYND11PAMZNF639SUZ12TMED10BCLAF1NAA50MAPKBP1PAPOLAPKIACCDC28ASMYD5HIF1AASUNAKR1C3RIC8BDYRK2LRRC47FAM208ATESCHMP7SCRIBSARAFSATB1ZNF83DCKMYBL1MAGEF1PRPF4BUPK3BUBE2G1DESCECR5NDUFS7PPP2R5CTHADAC1orf50ARL4CGZMBCACNA1CAGPAT4CLSTN3ITGAVRAP1BHSPH1SH3YL1CERK
Genes (50): AGPAT4 AKR1C3 ARL4C ATMIN BCLAF1 C1orf50 CACNA1C CCDC28A CERK CHMP7 CLSTN3 DCK DES DYRK2 GZMB HDHD5 HIF1A HSPH1 INTS13 ITGAV KIZ LRRC47 MAGEF1 MAPKBP1 MYBL1 NAA50 NDUFS7 PAM PAPOLA PKIA PPP2R5C PRP4K PTPN4 RAP1B RIC8B SARAF SATB1 SCRIB SH3YL1 SMYD5 SUZ12 TASOR TES THADA TMED10 UBE2G1 UPK3B ZMYND11 ZNF639 ZNF83
